Paper: PMC12418477
Gene lists read by software from the paper's tables and supplementary files (Rummagene). Names were converted to human gene symbols, whatever the organism studied; row order is not kept.

Column: main.nxml-Table_1-Target
Genes (6): ACHE, BCHE, CCR3, CCR4, CCR5, KCNQ1
